Paper: PMC6039870
Gene lists read by software from the paper's tables and supplementary files (Rummagene). Names were converted to human gene symbols, whatever the organism studied; row order is not kept.

Column: MSB-14-e8071-s002.xlsx-Constructs-Unnamed_2
Caption: as the control proteins PA‐mCit, NL, PA‐NL, and PA‐mCit‐NL were generated (Fig 1B and **Dataset EV1**)  Dataset EV1  Click here for additional data file
Genes (22): STXBP1, UBXN8, NSFL1C, MDM2, UBXN6, UBXN2A, FAF2, VCP, BCL2L1, STX1A, ASPSCR1, BAD, DNAJC5, MTOR, TP53, UBXN2B, FKBP1A, UBXN4, UBXN10, UBXN11, HSF1, ZDHHC17

Column: MSB-14-e8071-s007.xlsx-Results_presynaptic_set-Unnamed_4
Caption: the exocytosis/endocytosis machinery as well as regulators of this process (Appendix Fig S12A and **Dataset EV6**)  Dataset EV6  Click here for additional data file
Genes (118): AP2M1, SYNGR3, SYNJ2, SYT12, RAB5A, DAB2, ERC1, NRXN3, FCHO2, VAMP2, LIN7A, SYN3, NECAP1, CPLX3, SNAP25, VAMP4, SYT1, EFNB1, RAB3A, PTPRF, RIMBP2, PIP5K1C, SH3GL3, CDH1, PPFIA4, DNAJC6, EPS15L1, PTPRS, CACNB1, SGTA, HSPA8, RIMS2, STX7, ZDHHC17, CLCN3, RABAC1, RABGEF1, SLC32A1, PIK3C3, CADPS, LDLRAP1, SCAMP3, SNX9, ANKFY1, SVOP, SYP, BIN1, SNCG, SNCA, LIN7B, SNAP29, STX6, SH3GL2, STX1A, RPH3A, AP2A2, SYT5, CASK, ARRB1, RAB3B, CPLX2, NSF, SYT9, SNCB, SCAMP5, PICALM, CADM1, NUMB, FCHO1, GRM4, PPFIA1, SLC18A2, STXBP1, SCAMP1, NAPA, VPS45, CPLX4, PICK1, GRM8, SLC18A3, CLTB, SV2A, SNAP91, AP2A1, STON1, DNM2, STX16, STON2, VTI1A, AP2B1, AMPH, CLTA, VAMP1, GIT1, RAB3C, AP2S1, RABEP1, SLC17A8, ITGB1, SLC30A3, DOC2B, DNM3, NECAP2, ITSN2, RAC1, STX3, LIN7C, ARF1, CTTN, SYT2, RABEP2, RBSN, AGFG1, SH3GL1, VAMP3, STX4, STX12, SLC17A7

Column: MSB-14-e8071-s008.xlsx-literature_known-Unnamed_2
Caption: B and Dataset EV6. Three (7.1%) of the 42 identified PPIs were already known (**Dataset EV7**)  Dataset EV7  Click here for additional data file
Genes (17): VCL, HSPA8, ZDHHC17, SNAP25, PTGFR, SYT1, VAMP2, SGTA, PRKACA, CFTR, HSPA4, HTT, STUB1, VAMP7, DNM1, ECE1, SYT9

Column: MSB-14-e8071-s010.xlsx-Blatt1-Unnamed_4
Caption: the 22 tested NL‐tagged membrane‐associated or membrane domain‐containing proteins (Appendix Fig S14C and D, **Dataset EV9**)  Dataset EV9  Click here for additional data file
Genes (22): SLC18A3, VAMP4, SLC17A7, SLC32A1, ZDHHC17, VAMP3, NRXN3, VAMP1, EFNB1, GRM8, SCAMP1, STX6, SCAMP5, SLC17A8, SYT5, STX12, STX3, SYT1, VAMP2, SYP, STX7, CADM1

Column: MSB-14-e8071-s011.xlsx-Results_Random_Set-Unnamed_3
Caption: were identified with the BRET and eight with the LuC readout (Appendix Fig S14F, **Dataset EV10**)  Dataset EV10  Click here for additional data file
Genes (130): TRIM26, H1-2, NCBP1, MNAT1, MCCC1, HMGB1, SMAD1, ZBTB25, CDK2, DBN1, SALL2, FGF1, RAF1, KHDC4, BTRC, PMCH, HBB, HDAC1, CBLB, ATF3, CXCL1, GINS3, TEAD4, IFIT1, RPA3, NUDT2, HSP90AA1, TRAF6, CCNA1, INPP1, GALK1, VAV1, ORC2, WDR62, LMNA, PSMD5, SGK3, MOBP, ARSA, ASS1, LMNB1, PRRC2B, BAK1, BDNF, NRG1, PRKAR2A, PEX11B, SKP2, BEST1, FANCC, MAFG, HCLS1, BNIP2, NFIB, NUP37, MUC7, SLC6A1, RBM3, PTPN11, LCP2, CD151, PPIL3, RPA2, CEBPG, PPP3CA, CGB5, LGALS3, HPCAL4, STAC3, HLA-B, PSTPIP2, ZNF213, TCL1A, LGALS3BP, XIAP, EIF3E, PCNA, HGS, MYBL2, CSGALNACT2, ZCCHC9, RIPK2, SRC, FEN1, SERPINB3, PML, FOS, HBZ, PBX2, TSTD2, RHOA, CRK, MIIP, REM2, CLPTM1, DDIT3, SNX21, TM4SF4, ITPA, BMP5, NECTIN2, RAN, NONO, FAS, PSMD12, EMD, MAD1L1, S100A1, RFX3, ARF1, CASP9, CLEC2D, GCG, ARHGEF15, NT5E, SLC35G2, BTC, HBA2, ARL6IP6, PDPK1, DLX4, L3MBTL2, MX2, CD2, BOC, CKS1B, CTCF, DR1, RAC1, GMPPA
